Paper: PMC5446693
Gene lists read by software from the paper's tables and supplementary files (Rummagene). Names were converted to human gene symbols, whatever the organism studied; row order is not kept.

Column: 11689_2017_9199_MOESM1_ESM.xls-TableS1_clinical-Unnamed_3
Caption: See Additional file **1**  Clinical characterization for children with ASD is provided. Abbreviations: M, male; F, female; LGD, likely gene-disrupting; +, present; -, absent; NC, not completed. (XLS 47 kb)
Genes (9): ADNP, CHD8, DSCAM, DYRK1A, GRIN2B, MED13L, SCN2A, SETBP1, SETD2
